Paper: PMC10568675 (part 2 of 2)
Gene lists read by software from the paper's tables and supplementary files (Rummagene). Names were converted to human gene symbols, whatever the organism studied; row order is not kept.

Column: JCMM-27-3157-s003.docx-53-ALDOA
Caption: between sepsis and non‐sepsis patients, however, are shared among three or more tissues (Table **S2**)  Table S2  Click here for additional data file
Genes (36): DEFA1B, ZBTB8A, ZNF674, IL10RB, MAN1C1, CLEC7A, C21orf91, ACTR3B, BIVM, TCAF2, KCNK3, POLD1, PAAF1, PRMT2IP, IRAK3, SAMD9, ZNF765, ATAD3C, NPC1, FCER1G, DEFA1, GPLD1, PDE1B, CCDC124, HLA-B, HCK, CTSB, RCSD1, FUT2, GGA1, ANO10, BTK, POFUT4, FGD2, EFR3B, VPS9D1

Column: JCMM-27-3157-s003.docx-54-CASP9
Caption: between sepsis and non‐sepsis patients, however, are shared among three or more tissues (Table **S2**)  Table S2  Click here for additional data file
Genes (39): PTPRO, HP1BP3, H1-2, FUT1, ARPC1B, RPL31, RNF144B, FHL1, CPAP, HMGXB3, CXCR4, ST13, ARPIN, DIAPH1, MYO1F, SHMT1, CD93, ELN, MUC1, HYCC2, DMAC2L, ASB13, AP4E1, DEPP1, PPP1R15A, TTN, ABCD3, ABHD5, LMAN1, CTNND1, ATG10, PEBP4, KPNA1, ZNF233, KLHL24, DYNLT1, VDR, DRAXIN, SLC35E3

Column: JCMM-27-3157-s003.docx-55-TMEM231
Caption: between sepsis and non‐sepsis patients, however, are shared among three or more tissues (Table **S2**)  Table S2  Click here for additional data file
Genes (40): PMEPA1, INAVA, SIAE, USP36, ALCAM, FMO2, PABPC1, DNM3, ELOA, ZNF331, SARAF, MECOM, CCDC141, SEPTIN10, CIC, GLS, RGPD2, PLCB1, SYNE2, H2BC5, MCTP2, PLEKHH2, HNRNPA2B1, KIF3A, SRGAP2, CES1, SENP7, CRIP1, ZRANB2, LRBA, LUC7L3, CCDC7, DDX3X, MYLK, MGST1, ARRDC3, ARHGAP18, CCDC171, RCAN1, HBA1

Column: JCMM-27-3157-s003.docx-56-TUBB6
Caption: between sepsis and non‐sepsis patients, however, are shared among three or more tissues (Table **S2**)  Table S2  Click here for additional data file
Genes (39): CTNNAL1, SRGAP2B, PTGER4, FUBP1, PCGF5, RAI1, DES, ATP2B4, TPM2, HSPA8, PPFIBP1, WWTR1, MPHOSPH6, RASSF8, APOD, OSBPL3, OFD1, NCALD, CCDC80, IFI27, NONO, HSPB1, FMC1-LUC7L2, CALM2, HSPH1, EXPH5, TRIP11, ZC3H6, CCDC14, COL6A1, RAB11FIP1, GOLGA8A, FILIP1, STX2, STIM2, MIF4GD, RPL23, BSCL2, AHDC1

Column: JCMM-27-3157-s003.docx-57-GAB1
Caption: between sepsis and non‐sepsis patients, however, are shared among three or more tissues (Table **S2**)  Table S2  Click here for additional data file
Genes (40): CASZ1, SLC9B1, CLU, PCBP1, CALM1, PRKAR1A, TJP1, EFHC1, LAMA2, PRDX5, CCZ1B, LAMC1, PIGR, CDC37, MTIF3, CLIC5, AP1S1, ETS2, PLCB4, COL14A1, RPL34, TSTD1, DRC4, FILIP1L, CERS6, LBH, HBA2, CFAP97, ZNF326, LPAR3, CCN1, CHCHD2, OCLN, SPATA6, FERMT2, DYNC2LI1, MBNL2, EIF4A2, ZNF462, APBB2

Column: JCMM-27-3157-s003.docx-58-THY1
Caption: between sepsis and non‐sepsis patients, however, are shared among three or more tissues (Table **S2**)  Table S2  Click here for additional data file
Genes (41): GOLGA8B, DAAM1, H2AC6, ANTXR1, SRGAP1, CAMK2N1, DNAJC10, POLA1, HNRNPM, HNRNPDL, UQCC2, ABCA10, MAPK10, HNRNPH1, RPS27A, CCP110, ANXA2, RPL30, NEBL, DHRS3, CSPP1, ATP5F1B, TARDBP, ELOVL5, ALDH1A1, CFB, CD55, FUT8, ENAH, PKIG, INTU, RACK1, TSPAN13, RBM5, CNTRL, TSPYL4, HBEGF, ID4, GUCY1A1, CPSF6, SH3GLB2

Column: JCMM-27-3157-s003.docx-59-AP003352_1
Caption: between sepsis and non‐sepsis patients, however, are shared among three or more tissues (Table **S2**)  Table S2  Click here for additional data file
Genes (40): RPS23, CDC42EP3, RSRP1, SPAG1, SRSF6, PTP4A1, CC2D2A, AHR, LRRK2, GADD45B, CLMN, VMP1, LAPTM4A, PIEZO2, CCDC186, ANAPC4, LAMC2, C20orf96, PRDX1, HDGF, MMACHC, EMP1, LRRC37A2, COL4A1, FDFT1, CIB1, DDX60, COX7B, GBP2, TPM1, RPS7, EVI5, PCSK5, TVP23C-CDRT4, ATP9A, HSP90AA1, AKAP6, SOD1, CDK5RAP2, RPS21

Column: JCMM-27-3157-s003.docx-60-SNORA16A
Caption: between sepsis and non‐sepsis patients, however, are shared among three or more tissues (Table **S2**)  Table S2  Click here for additional data file
Genes (37): DNAAF8, AGAP9, JUND, LAMA4, ICAM1, CHTOP, ANKRD42, PUM1, EIF3K, S100A6, REEP1, ITPR3, VPS13A, ADAMTS1, SLC39A14, COBL, SREBF1, KDM6B, LMLN, PHKG2, ADAMTS9, GANC, CD46, GPC3, NDNF, TPPP, PDGFRL, SYNM, APH1A, TRIM2, CISD1, MSI2, ALG13, MRFAP1, AGAP5, NBPF20, ALDH1A3

Column: JCMM-27-3157-s003.docx-61-AMOTL2
Caption: between sepsis and non‐sepsis patients, however, are shared among three or more tissues (Table **S2**)  Table S2  Click here for additional data file
Genes (32): MED4, MEIS1, COL15A1, LLGL2, IFT38, PARD3, MAP9, DSTN, C8orf34, IL32, CFAP263, GRAMD2B, CYTH1, MSMO1, GRM7, TXLNB, MAP2, PRKAA2, LRIG1, ANKRD36, RPGRIP1L, DRC8, EGR1, TSC22D1, PPP1R12B, SLC2A14, CEP112, ARHGEF28, IFT88, ZNF280D, KCTD12, AKR1C3

Column: JCMM-27-3157-s003.docx-62-WDR60
Caption: between sepsis and non‐sepsis patients, however, are shared among three or more tissues (Table **S2**)  Table S2  Click here for additional data file
Genes (47): MYO5C, DDAH1, RIC8B, KIF13A, ACSBG1, IGFBP5, NPNT, NPIPA7, RPL39, MAGED2, C21orf58, PTPRM, ANKRD36B, EGFR, MORF4L2, MORF4L1, HBB, CPE, SEZ6L2, PTPN13, RGPD3, PLS3, HSPB6, MLF1, BTG3, TCIM, SAXO4, ZNF248, SCIN, BTG2, ALDH3B1, EPS8L2, COXFA4, CYP2B6, TOMM34, MAK, GCLC, PPP1R16A, RHEB, ANKRD20A1, LTO1, CXCR5, ZNF428, IL7, HOMER1, HMGN3, ATP1B3

Column: JCMM-27-3157-s003.docx-63-METTL7A
Caption: between sepsis and non‐sepsis patients, however, are shared among three or more tissues (Table **S2**)  Table S2  Click here for additional data file
Genes (40): CDC16, LMNA, TC2N, BCL9L, PTGS2, ETNK1, ZNF518A, CKB, ZC2HC1A, TNC, CCND1, RERE, FAM161A, RPS29, SLC4A4, CEP170B, ITGA1, TUBA1B, ANKRD54, CLIP4, RND3, PLEKHA5, MTSS2, RGS2, CLDN7, RIMKLB, FAT1, SPOCK2, CD59, DCN, CCDC66, LIMA1, GADD45A, EZR, GLRX3, VCL, MAL2, GPRC5A, STARD7, AHNAK2

Column: JCMM-27-3157-s003.docx-64-CXADR
Caption: between sepsis and non‐sepsis patients, however, are shared among three or more tissues (Table **S2**)  Table S2  Click here for additional data file
Genes (40): HMGCS1, WDR54, SS18L2, MEF2C, FST, NDUFAB1, PTGDS, IFT57, SLC20A1, RGS1, RHOB, ACLY, LAMB3, DUSP1, CCDC88C, WLS, TOX3, SLFN13, CEP89, AADAT, FN1, SEPTIN5, RUVBL1, ACAA1, RPA3, SYNE1, BAIAP2L1, PTPN21, ZMAT1, DDAH2, CCN2, UGCG, ATP1B1, RGPD1, ICAM2, COL21A1, HLA-DRA, DNMBP, C6orf132, WEE1

Column: JCMM-27-3157-s003.docx-65-PIM3
Caption: between sepsis and non‐sepsis patients, however, are shared among three or more tissues (Table **S2**)  Table S2  Click here for additional data file
Genes (45): SDC4, AKAP12, LMO7, CEP290, SGSM2, NDEL1, SLC60A1, ANK2, SIRAL2, G0S2, DRC9, GBP1, PDGFRB, GSTP1, FBN1, ABCA5, JPT2, AKAP9, NAALADL2, HHAT, SPICE1, UACA, OSBPL6, CCDC92, TTLL7, KIF19, PALMD, NEK1, GLIS3, NPIPA3, PGRMC1, LRRC27, BCO2, INSIG1, ARHGEF33, AKR1C2, TTC12, RAN, PSENEN, DYNC2I2, CIMIP5, TTC21B, HSPA12A, JHY, REPS1

Column: JCMM-27-3157-s003.docx-66-SLF1
Caption: between sepsis and non‐sepsis patients, however, are shared among three or more tissues (Table **S2**)  Table S2  Click here for additional data file
Genes (41): BHLHE40, BCL3, RASEF, PITPNB, NHS, PRR29, THBS1, SRGAP3, CGN, ICA1L, S100A16, NRXN3, PEG10, TTLL6, C11orf96, LRRC74B, NFKBIZ, SYTL2, IGFBP7, GOLGA8Q, MED24, TUBA1A, NPIPA8, AGER, PROM1, MAGI3, BBS4, ATP5IF1, MORN1, JUNB, CEP126, MUC20, ANKRD36C, H2BC4, TMEM254, SLC5A3, CFAP221, C11orf52, DYNLL1, DSP, NPIPA9

Column: JCMM-27-3157-s003.docx-67-CFAP298
Caption: between sepsis and non‐sepsis patients, however, are shared among three or more tissues (Table **S2**)  Table S2  Click here for additional data file
Genes (42): MYEF2, RRAS2, ZNF273, DMKN, TMEM234, APBA3, CCDC34, MORN2, P4HA2, FAM184A, TBC1D19, MT1F, ANKMY1, PDLIM4, DZIP3, STRBP, PTPRU, SH2D4A, CFAP69, PERP, PLEKHH1, PLPP3, CFAP298-TCP10L, MGMT, NPTN, EPCAM, CEP162, CAP2, PER3, MYH10, HLA-DPA1, DDX17, HSPA4L, INO80B, CCDC144A, UBA1, COPRS, SAXO6, WDR3, ANKRD45, NCKAP5, ZDBF2

Column: JCMM-27-3157-s003.docx-68-H2AZ1
Caption: between sepsis and non‐sepsis patients, however, are shared among three or more tissues (Table **S2**)  Table S2  Click here for additional data file
Genes (40): SAFB, ABCA9, LRRCC1, DLEC1, PPOX, FOSB, ALMS1, DCDC2, NUCB2, DNAJA4, FLACC1, TRIM28, IER3, RSPH9, CFAP410, ZFP36, MAPRE3, CDRT4, PTRH1, TGFB2, SRSF5, PLPP2, SMYD2, LIAT1, PCLO, SPARC, GLB1L, ANK3, SORBS1, GALNT3, NPIPA1, SPATA18, C19orf44, ZNF334, SCARA3, CHRM3, TSPAN3, DNAH1, AK9, CEP128

Column: JCMM-27-3157-s003.docx-69-ANKRD23
Caption: between sepsis and non‐sepsis patients, however, are shared among three or more tissues (Table **S2**)  Table S2  Click here for additional data file
Genes (42): WHRN, NBEA, SANBR, DZIP1L, ODF2L, ISYNA1, EFCAB6, CPLANE1, TMC5, CDCA7L, CEP83, CDH1, NPIPA5, MET, KHDRBS3, HMGB3, DST, NET1, EFCAB12, MDK, TMEM67, FGF5, ZNF440, TSPAN19, IFT56, ANKRD39, MT-ATP8, TUBB4B, GOLM1, MAP1A, UGDH, HSPA1B, KIF9, HMGA1, MRPS6, ZDHHC23, SLC1A1, ST6GALNAC1, HSPE1, SPATA7, BICDL2, MOK

Column: JCMM-27-3157-s003.docx-70-RFX3
Caption: between sepsis and non‐sepsis patients, however, are shared among three or more tissues (Table **S2**)  Table S2  Click here for additional data file
Genes (39): PTPRF, HES1, ENKD1, CD74, RABL2B, TOGARAM2, CIMIP2A, NME5, CROCC, HOOK1, RIMS1, ENKUR, PER2, DYNC2H1, SPINK5, WDR90, C11orf65, CCDC191, STK33, ATF3, AKR1C1, EFHC2, TGFB3, TAF1C, CAPS2, TTLL9, DPCD, ZNF473, PIH1D2, MAP6, CCDC30, NEK10, SSBP4, SPACA9, NSUN7, CES4A, ATP2C2, CAB39L, NDFIP2

Column: JCMM-27-3157-s003.docx-71-RASSF6
Caption: between sepsis and non‐sepsis patients, however, are shared among three or more tissues (Table **S2**)  Table S2  Click here for additional data file
Genes (40): SOX9, SPAG16, ERBB4, GLB1L2, ARMC2, STC1, GFRA1, FGFR3, NHSL3, SPA17, NLRC3, ANKRD26, STMND1, ACTA2, CCDC180, DZANK1, KDM4A, KCNRG, FGFR2, CSMD1, TM4SF1, EVA1C, IFT54, SGMS2, PCDH7, CCDC81, FBXL13, RGS5, IFT81, BEND5, NR4A2, FDXR, SIGIRR, DNAJC12, ZFHX2, KIF6, DNAAF4, IRX3, ABCA13, STK36

Column: JCMM-27-3157-s003.docx-72-KCNK1
Caption: between sepsis and non‐sepsis patients, however, are shared among three or more tissues (Table **S2**)  Table S2  Click here for additional data file
Genes (38): FAM229B, LMNTD1, IQUB, ELF3, DNALI1, DRC2, CFAP251, FAM227A, LCA5L, LRP11, TTC21A, RTKN2, DNAAF11, CFAP44, WFDC2, H1-0, KRT15, BBC3, DRC11, KIF21A, ULK4, NR4A3, RGS22, TRIM47, MT1E, KLF5, ECRG4, CFAP74, CCDC181, SPAG8, CLDN1, BMPR1B, IL33R, CFAP70, NPHP1, LCA5, TSPAN6, KIF27

Column: JCMM-27-3157-s003.docx-73-MIR7705
Caption: between sepsis and non‐sepsis patients, however, are shared among three or more tissues (Table **S2**)  Table S2  Click here for additional data file
Genes (43): LRRC23, CFAP58, DMD, SPEF2, AGBL2, CFAP45, HEMK2, PPP1R14C, DNAH11, ABHD11, DNAI4, DCDC1, DNAH7, MNS1, FOXC1, CCDC146, ANKUB1, CDS1, CFAP157, DUSP5, CCDC13, ECT2L, DUSP2, COL12A1, ODAD2, CFAP54, NEK11, RABL2A, NWD1, IQCH, RYR3, DNAI7, CETN2, SAMD15, NHLRC4, CCDC40, CD24, CX3CL1, FSIP1, FHAD1, TMC4, TPPP3, ODAD1

Column: JCMM-27-3157-s003.docx-74-PTPRT
Caption: between sepsis and non‐sepsis patients, however, are shared among three or more tissues (Table **S2**)  Table S2  Click here for additional data file
Genes (41): RSPH4A, C12orf75, SPATA17, EFHB, TEX9, CCDC175, ANKRD18A, CRACDL, TSGA10, TNNI3, DNAH6, RSPH10B, CFAP210, CIMAP3, CHST9, LRRIQ1, HYDIN, RAB36, GIPR, ODAD4, BCAS1, FYB2, BBOF1, DNAH5, CFAP91, NEK5, CFAP53, AKAP14, DNAH3, TNFRSF21, SPAG17, CLHC1, FBXW10, OSCP1, FBXW9, CCDC39, MYCBPAP, PRSS12, CFAP43, DNAI3, CP

Column: JCMM-27-3157-s003.docx-75-AK7
Caption: between sepsis and non‐sepsis patients, however, are shared among three or more tissues (Table **S2**)  Table S2  Click here for additional data file
Genes (24): CCDC60, DNAH10, CCDC170, CCDC74B, KIAA2012, CFAP46, ANKRD18B, GNAZ, TMEM232, CCDC148, DNAH12, VWA3A, SOX2, ERICH3, CNN1, FANK1, CAPS, NR4A1, TTC16, CCDC74A, RSPH10B2, CDHR3, DRC3, DNAAF1

Column: JCMM-27-3157-s003.docx-76-gene_ID
Caption: between sepsis and non‐sepsis patients, however, are shared among three or more tissues (Table **S2**)  Table S2  Click here for additional data file
Genes (38): TNFSF14, SLC7A5, MT2A, CBS, SH3GL2, CD163, CD86, MT1F, IRX2, MT1M, SLCO4A1, MT1G, STC1, P3R3URF-PIK3R3, BDKRB2, ISG20, ASRGL1, SBNO2, ADAMTS9, P3H2, PNP, ECT2L, UCK2, CHI3L2, CACHD1, PSENEN, ACKR1, IL4R, RND1, IL33R, ETS2, OSMR, SERPINE1, NFKB2, TYMP, SLC7A8, NNMT, BCL3

Column: JCMM-27-3157-s003.docx-77-VCAM1
Caption: between sepsis and non‐sepsis patients, however, are shared among three or more tissues (Table **S2**)  Table S2  Click here for additional data file
Genes (42): S100A8, USB1, IL1B, HSPB6, PIK3R3, APBB1IP, YBX3, SERPINA3, IL18R1, MCTP1, PLSCR1, CPM, F2RL3, TRIM14, RSPH10B2, APOLD1, PAPPA, FES, FCMR, SDF2L1, CDKN1A, MT1X, SOCS2, HS6ST3, EVI2A, GTF2IRD1, UGCG, SMAD6, GFPT2, CEBPD, SPRY1, TLR2, MLLT11, TNFAIP2, SCN3B, RPGR, SLC2A14, GALNT15, ADIPOR1, FAM110D, SOCS3, HELB

Column: JCMM-27-3157-s003.docx-78-AC010976_2
Caption: between sepsis and non‐sepsis patients, however, are shared among three or more tissues (Table **S2**)  Table S2  Click here for additional data file
Genes (42): CLEC2B, RDH10, ITGA5, PCNT, CFB, ITPRIP, ERAP2, IL4I1, PELI1, FOSL2, SNAP47, TNFRSF6B, TAL1, EVA1C, UBE2L6, CTSC, HP, C1R, ELF3, S1PR1, ABCB1, CP, HPR, PSTPIP2, IFI16, C1QTNF1, IQCJ-SCHIP1, GLUL, LDHA, SCARA5, C1QB, SLC11A1, MCTP2, APOD, IL1R1, NAMPT, SLA, PTGIR, FMN1, SAMSN1, IGFBP4, NCF2

Column: JCMM-27-3157-s003.docx-79-POR
Caption: between sepsis and non‐sepsis patients, however, are shared among three or more tissues (Table **S2**)  Table S2  Click here for additional data file
Genes (36): PLIN2, KLF2, ARHGEF1, SYCP2, CYP1B1, JMJD4, CPNE8, FOLR2, RBM6, TNFRSF13C, PROS1, ARHGAP22, GIMAP8, PKP2, TGFB2, TAGLN, PTGER3, SH3RF2, MT-ND3, PLEKHG1, INS-IGF2, FYB2, CES1, DCUN1D3, ABCB4, KCNJ3, CADPS, CHST6, SLC16A3, MT-ND4, CAVIN1, IGSF3, ABHD3, SGK1, F13A1, DNAJA1

Column: JCMM-27-3157-s003.docx-80-AC016907_2
Caption: between sepsis and non‐sepsis patients, however, are shared among three or more tissues (Table **S2**)  Table S2  Click here for additional data file
Genes (29): SLFN12, PCSK7, ANKRD36, CHD3, EGR3, EGR1, SPARC, ORAI2, TET1, HEYL, TIAM1, ANKRD36B, RMND5A, PPARGC1B, CRY2, MT-ATP6, ASPN, PTMS, GOLGA8O, DYRK2, PTDSS1, MT-CYB, ANKRD36C, MKI67, ADAMTSL3, PYGM, PPP1R3C, CSF2RA, PCDH17

Column: JCMM-27-3157-s003.docx-81-GOLGA8Q
Caption: between sepsis and non‐sepsis patients, however, are shared among three or more tissues (Table **S2**)  Table S2  Click here for additional data file
Genes (33): LRRC39, CNTNAP3, PLEKHH2, MYO3B, BRF2, ATF3, SULF1, GCOM1, AMOTL2, COL1A2, SIRAL2, BRSK1, TBX2, LRMDA, MLF1, NPIPB2, AQP1, NR4A1, SYNPO2L, ATP1A3, PLCB2, FUT1, MMP16, CYP4V2, MASP1, FOS, IGFBP5, DIO2, COL3A1, FSD2, BTN3A2, B3GALT2, HSPB8

Column: JCMM-27-3157-s003.docx-82-TNFAIP8L1
Caption: between sepsis and non‐sepsis patients, however, are shared among three or more tissues (Table **S2**)  Table S2  Click here for additional data file
Genes (26): PTN, ANK1, FNDC5, OLFML2A, SEPTIN11, GJA1, SYT2, C5orf63, GREB1L, NANOGP8, MT-CO3, BEX1, PDE4C, DRAXIN, MRC2, PROM1, TOGARAM2, SERTAD4, CCN2, SPN, OGN, HOPX, ADGRA2, MUSTN1, KCNN3, MYZAP

Column: JCMM-27-3157-s003.docx-83-CHGB
Caption: between sepsis and non‐sepsis patients, however, are shared among three or more tissues (Table **S2**)  Table S2  Click here for additional data file
Genes (30): PRMT9, LIAT1, LFNG, GPR22, FN3K, NFXL1, ACE, CHST1, SLC35F1, KCNJ2, REEP1, MYH7B, UNC5B, HLF, GPR20, NRXN3, DZIP1L, ZSWIM4, NREP, P2RY1, FGF12, PTGDS, ELP5, NEB, SLIT3, CCDC102B, MUC20, ARK2C, PLXDC1, DUSP1

Column: JCMM-27-3157-s003.docx-84-COL5A3
Caption: between sepsis and non‐sepsis patients, however, are shared among three or more tissues (Table **S2**)  Table S2  Click here for additional data file
Genes (28): TMEM178B, AEBP1, RGS4, FOSB, LRRN3, INHBA, F5, GOLGA8K, CXCL14, GRIN2A, EPHB1, FSCN1, POSTN, ZNF618, NTM, ENC1, MXRA5, ELN, COL1A1, PMEPA1, PRAG1, THY1, PIEZO2, NR4A2, DMBX1, SOX4, SOX11, LRRC17

Column: JCMM-27-3157-s003.docx-85-gene_ID
Caption: between sepsis and non‐sepsis patients, however, are shared among three or more tissues (Table **S2**)  Table S2  Click here for additional data file
Genes (39): ADAMTS9, S100A8, LAIR1, CD163, MPZL2, SOCS3, BCL2A1, NFKB2, CD93, ZFP36, NLRC5, IL1B, STC1, ODAD1, JAK3, IL33R, C5AR1, OLR1, ERAP2, SCIN, C1QA, SECTM1, IL4R, MKI67, ANKRD22, PIK3AP1, HCLS1, CASP4, C1QB, S100A9, TDRD12, ANGPT2, HAVCR2, CYTH4, FCGBP, HILPDA, TOP2A, CHI3L2, IL18

Column: JCMM-27-3157-s003.docx-86-AL133492_1
Caption: between sepsis and non‐sepsis patients, however, are shared among three or more tissues (Table **S2**)  Table S2  Click here for additional data file
Genes (37): EMP1, MYOF, DNAH11, IKZF1, SLC11A1, C3, SBNO2, RGS1, PLSCR1, ARHGAP9, SERPINE1, CD14, FPR1, MAML3, MS4A6A, TLR2, TNFRSF1B, TM4SF1, ALOX5AP, VEGFA, TLR7, TLL1, C1R, CD68, DEPP1, GADD45G, LAPTM5, PLEK, YBX3, WAS, MYO1F, NCKAP1L, CDKN1A, HAP1, ICAM1, TFEC, FYB1

Column: JCMM-27-3157-s003.docx-87-IL7R
Caption: between sepsis and non‐sepsis patients, however, are shared among three or more tissues (Table **S2**)  Table S2  Click here for additional data file
Genes (37): TOX, MET, PTPRT, ALYREF, PCDH11Y, RORB, SLC33A2, RSPO2, KCNH5, CTXND1, GRB14, COXFA4, SORCS1, ETV1, CRYM, IGF2, MS4A7, CPLX1, INS-IGF2, KMO, SLC13A4, HECW1, COL24A1, ITGB2, PTGER3, RAB3B, SLC1A2, TMEM233, SYT2, GSTM5, CEBPD, HLA-DQB1, RGS4, RCAN2, IPCEF1, PLK3, FCGR1A

Column: JCMM-27-3157-s003.docx-88-gene_ID
Caption: between sepsis and non‐sepsis patients, however, are shared among three or more tissues (Table **S2**)  Table S2  Click here for additional data file
Genes (34): MS4A6A, CD163, SERPINA3, TYMP, FAM9C, ADAMTS9, MKI67, CD93, ANKRD22, KCNG4, SERPINE1, FPR1, IL33R, S100A8, C1QB, THBD, SOCS3, FCGBP, DEFA1, CYTIP, BCL2A1, S100A9, NDC80, ADM, SLC16A12, SCIN, TOP2A, NLRC5, SECTM1, ZFP36, PLA1A, KNL1, TLR2, AZGP1

Column: JCMM-27-3157-s003.docx-89-LDLRAD2
Caption: between sepsis and non‐sepsis patients, however, are shared among three or more tissues (Table **S2**)  Table S2  Click here for additional data file
Genes (38): OSMR, CD14, LILRB3, TFCP2L1, ANGPTL4, FCGR2C, LAIR1, MICB, NFKB2, PARP10, ALOX5AP, CD86, ARHGDIB, LGALS9C, STC1, YBX3, RGS1, HLA-DMB, GPR4, F13A1, IL1B, LGALS9B, SYK, CDK2, C1QA, SLC7A2, PIK3AP1, HCK, PDLIM1, CNTNAP3C, LAPTM5, DEFA1B, TNFRSF10A, CDC20B, CCDC200, MS4A7, DEFA3, PARVG

Column: JCMM-27-3157-s003.docx-90-AL513523_3
Caption: between sepsis and non‐sepsis patients, however, are shared among three or more tissues (Table **S2**)  Table S2  Click here for additional data file
Genes (41): OLR1, AIF1, SELL, RUNX1, GBP5, HLA-DQA1, SPP1, SUMO4, IFI16, CASP4, LCP1, CPVL, MNDA, CD74, IL4R, FCGR1A, CD44, CP, NIBAN1, HLA-DRB1, LTBR, PTPRC, EMP1, EVI2B, C5AR1, HLA-DRA, DEPP1, HCLS1, TBXAS1, PECAM1, USP18, SPOCD1, RGS16, S100A4, FYB1, SLC11A1, SIGLEC10, FGL2, KIAA0040, VSIR, FAAP100

Column: JCMM-27-3157-s003.docx-91-FKBP5
Caption: between sepsis and non‐sepsis patients, however, are shared among three or more tissues (Table **S2**)  Table S2  Click here for additional data file
Genes (42): C1orf162, WAS, ANXA2, APBB1IP, IRF1, RELL1, ABCD4, HAP1, ANGPT2, ELOVL7, PLEK, TAGLN2, HLA-E, H2AC18, TYROBP, LPCAT2, PLAUR, CTSC, PLAC8, NCF1, TNFAIP3, C1R, ITPKC, CEBPD, HLA-B, NMI, S100A11, TAGLN, VWF, GBP2, BTK, IL10RB, LYN, TNFRSF1A, SLA, UNC93B1, CYBB, VAMP8, SYTL4, RASL12, DRAXIN, H2AC19

Column: JCMM-27-3157-s003.docx-92-CD68
Caption: between sepsis and non‐sepsis patients, however, are shared among three or more tissues (Table **S2**)  Table S2  Click here for additional data file
Genes (35): ZNF428, CDC42EP4, TMBIM1, RAB11FIP5, MAL2, RRAGA, RNASE1, PIM1, PINLYP, NDRG4, PTGDS, TMEM125, ARF5, PLP1, PARP9, DDTL, FSCN3, ARHGEF25, PPP3R1, CENPS-CORT, ATF3, DDT, SVOP, CYP2E1, ARHGEF17, ADAMTS1, DBNDD1, TRAPPC4, COXFA4, ETV5, SRGN, MDH1, PIP4K2C, KCNJ3, GPRASP2
